Source: Rummagene, which extracts columns of genes from supplementary tables. Genes are given as human symbols even where the study used another organism, and not in the table's order.

Genes (8): PBK NEK2 AURKA CCNB2 AURKB MKI67 BIRC5 CCNB1
Column: v1.xml-Table_1-Gene

Paper: PMC3327127
